Paper: PMC4686861
Source: Rummagene, which extracts columns of genes from supplementary tables. Genes are given as human symbols even where the study used another organism, and not in the table's order.

Column: v1.xml-Table_1-Test
Genes (23): ALK BRAF CEBPA CYP2D6 DPYD ERCC1 IDH1 KIT KRAS MGMT NPM1 NRAS PIK3CA PTEN RET ROS1 RRM1 RUNX1 TP53 TPMT TYMS UGT1A1 WT1
